Paper: PMC8477010 (part 1 of 7)
Gene lists read by software from the paper's tables and supplementary files (Rummagene). Names were converted to human gene symbols, whatever the organism studied; row order is not kept.

Column: Table_8.XLSX-ASD-related_risk-Unnamed_1
Caption: Werling et al., 2016 (list of genes in these gene sets are summarized in **Supplementary Table 8**)  List ASD-related/risk and cell-type-specific gene sets used for GSEA  Click here for additional data file
Genes (9): ABAT, ACSL4, ALDH1A3, ALS2, CACHD1, CHD8, DYNLT5, H2BC5, POPDC3

Column: Table_8.XLSX-ASD-related_risk-Unnamed_2
Genes (9): ABCA10, ADSL, AK4, ANK3, ASB13, CYB561, DYRK1A, GADD45G, PLXND1

Column: Table_8.XLSX-ASD-related_risk-Unnamed_3
Genes (9): ACE, AFF2, ANK2, AP1S2, ARHGAP33, DTNA, GFRA2, LEPROT, RAB11FIP5

Column: Table_8.XLSX-ASD-related_risk-Unnamed_4
Genes (9): ACHE, ACTL6B, AGTR2, ARNT2, BAG3, CREBBP, ENO2, GRIN2B, ICAM2

Column: Table_8.XLSX-ASD-related_risk-Unnamed_5
Genes (9): ADA, AHI1, ATP1A3, ATP1B1, DSCAM, MSN, NFIA, STRBP, TSPOAP1

Column: Table_8.XLSX-ASD-related_risk-Unnamed_6
Genes (9): ADCY5, ALDH5A1, ATRX, CHD2, GNA13, MYCBP2, SFMBT2, SLC33A2, ZNF365

Column: Table_8.XLSX-ASD-related_risk-Unnamed_7
Genes (9): ADK, ALDH7A1, ARID1B, CADPS2, GYPC, PITPNC1, STX3, SYT13, TMEM132A

Column: Table_8.XLSX-ASD-related_risk-Unnamed_8
Genes (9): ADNP, ARHGEF6, ATP6V1C1, CABLES2, CACNA1G, CAMK2A, FGF2, KDM6B, SLC2A5

Column: Table_8.XLSX-ASD-related_risk-Unnamed_9
Genes (9): ADNP, ADORA2A, ARID1B, CAMK2B, FAM111A, HSPB1, RHBDD2, SH3GL2, VPS41

Column: Table_8.XLSX-ASD-related_risk-Unnamed_10
Genes (9): ADRB2, ARHGAP44, ARX, CAMSAP2, ESRRG, MED13L, SERPINB6, SSBP3, ZFP36L1

Column: Table_8.XLSX-ASD-related_risk-Unnamed_11
Genes (9): ADSL, ASMT, CDK13, COX7A1, GAS7, INPP4B, PTPRZ1, SCN2A, TSEN34

Column: Table_8.XLSX-ASD-related_risk-Unnamed_12
Genes (9): AFF2, ATP13A4, CDKN1B, EEF1A2, IER3, PIGQ, RPL14, TNNT2, WDFY3

Column: Table_8.XLSX-ASD-related_risk-Unnamed_13
Genes (9): AGAP1, ANKRD11, ATRX, CADPS, CD99, CELF4, DCTN1, KLF15, SYN1

Column: Table_8.XLSX-ASD-related_risk-Unnamed_14
Genes (9): AGBL4, AUTS2, CDKL5, CEP290, DIP2A, DLK2, GRAMD2B, KIF17, PLOD1

Column: Table_8.XLSX-ASD-related_risk-Unnamed_15
Genes (9): AGMO, AVPR1A, CHKB, CPLX2, DLGAP2, NCKAP1, NEK6, PDK4, SPAG9

Column: Table_8.XLSX-ASD-related_risk-Unnamed_16
Genes (9): AGTR2, BCL2, CELSR3, CHGA, CNOT3, MSI2, TNFRSF1A, TNRC6B, WDR54

Column: Table_8.XLSX-ASD-related_risk-Unnamed_17
Genes (9): AHDC1, BDNF, CTCF, F12, NFIX, PHF2, PLOD2, RHBDF2, STAMBPL1

Column: Table_8.XLSX-ASD-related_risk-Unnamed_18
Genes (9): AHI1, BRAF, CTNNB1, INA, P4HA1, PKD1, RALGPS1, TUBB2B, WAC

Column: Table_8.XLSX-ASD-related_risk-Unnamed_19
Genes (9): AKAP9, ANOS1, C4B, CIRBP, CTTNBP2, KDM5B, RHOBTB2, RPN2, SHROOM2

Column: Table_8.XLSX-ASD-related_risk-Unnamed_20
Genes (9): ALDH5A1, CACNA1C, CUX2, GLS2, HEATR5B, JADE1, PALLD, PLSCR4, POGZ

Column: Table_8.XLSX-ASD-related_risk-Unnamed_21
Genes (9): ALG6, CABP1, CACNA1E, CXCR3, RALGDS, STXBP1, TBL1X, TBR1, UBE3C

Column: Table_8.XLSX-ASD-related_risk-Unnamed_22
Genes (9): AMPD1, CACNA1F, CHSY3, CYP27A1, FOXP1, HSPB1, REV3L, STAMBPL1, TGM2

Column: Table_8.XLSX-ASD-related_risk-Unnamed_23
Genes (9): ADM, AMT, CADM1, CADPS2, DIAPH3, FLRT3, GIGYF1, NIBAN2, UQCRC1

Column: Table_8.XLSX-ASD-related_risk-Unnamed_24
Genes (9): ANK2, CASK, DISC1, KATNAL2, NEFH, NISCH, PNP, RGS7, TIMP1

Column: Table_8.XLSX-ASD-related_risk-Unnamed_25
Genes (9): ADNP, ANKRD11, CDH10, HSCB, IDS, KMT2E, METRN, PIAS2, THOC5

Column: Table_8.XLSX-ASD-related_risk-Unnamed_26
Genes (9): ADORA2A, ANXA1, CDH9, ECI2, FYN, NFKBIZ, PRPF19, RIMS1, SCN4B

Column: Table_8.XLSX-ASD-related_risk-Unnamed_27
Genes (9): ALDH5A1, APBA2, CDKL5, HIVEP2, NQO1, PTPN12, SEMA4F, SLC25A27, TCF7L2

Column: Table_8.XLSX-ASD-related_risk-Unnamed_28
Genes (9): ALG6, APH1A, ASH1L, BST2, CEP290, FAM81A, PDS5B, SLC15A3, SYT7

Column: Table_8.XLSX-ASD-related_risk-Unnamed_29
Genes (9): AR, ARHGEF9, CHD7, CSRP2, DOT1L, INPPL1, LARS2, NEFH, PAK1

Column: Table_8.XLSX-ASD-related_risk-Unnamed_30
Genes (8): ARID1B, ATP6V1A, CHRNA4, CXCL16, EXTL3, SLC66A2, SPEN, TM4SF1

Column: Table_8.XLSX-ASD-related_risk-Unnamed_31
Genes (9): AKAP9, ARNT2, CHRNB2, DLG4, H2BC21, PRKCE, SERP1, SLC6A15, SRCIN1

Column: Table_8.XLSX-ASD-related_risk-Unnamed_32
Genes (9): ARX, ATP1A2, BCAN, CNTNAP2, DIP2C, DMPK, STAC2, TMEM216, TPRG1L

Column: Table_8.XLSX-ASD-related_risk-Unnamed_33
Genes (9): ANXA5, ASH1L, ATP13A2, CACHD1, COMT, DUSP22, ETS2, GPRIN1, PHLDB1

Column: Table_8.XLSX-ASD-related_risk-Unnamed_34
Genes (9): ASMT, BBS7, CREBBP, EEF1A2, KCNN3, MBD5, NCDN, NEUROD6, VAMP8

Column: Table_8.XLSX-ASD-related_risk-Unnamed_35
Genes (9): ASTN2, AVPR1A, CAMSAP3, CYFIP1, MED13, NRXN3, SDF2L1, SLC6A17, VAMP5

Column: Table_8.XLSX-ASD-related_risk-Unnamed_36
Genes (9): ASXL3, ATP2B2, CNTN4, DBH, GRAMD1B, NBEA, RHPN2, SLC29A1, TMEM150A

Column: Table_8.XLSX-ASD-related_risk-Unnamed_37
Genes (9): ATP10A, CNTN5, DCX, GPX3, ITGAV, LZTFL1, PHF20, PLXDC2, UBAP2L

Column: Table_8.XLSX-ASD-related_risk-Unnamed_38
Genes (9): ANK1, ATP1A3, CAP2, CLIC1, CNTN6, DHCR7, GAD2, PPFIA1, UBR5

Column: Table_8.XLSX-ASD-related_risk-Unnamed_39
Genes (9): ABCA5, ATP2B2, CSMD1, DISC1, ELF1, H1-2, LRRC7, MYH10, STXBP1

Column: Table_8.XLSX-ASD-related_risk-Unnamed_40
Genes (9): ATP6V0A1, ATRX, CYP11B1, DMD, FAM81A, SERTAD4, SLC9A9, STOM, SYNGAP1

Column: Table_8.XLSX-ASD-related_risk-Unnamed_41
Genes (9): ABCA1, AUTS2, DHX30, DMPK, NECAP2, SLC29A1, TRIO, TRIP12, UCHL5

Column: Table_8.XLSX-ASD-related_risk-Unnamed_42
Genes (9): AHDC1, ATP1A1, AVPR1A, CLEC16A, DEPP1, DIXDC1, DNAH5, PPP2R5D, WLS

Column: Table_8.XLSX-ASD-related_risk-Unnamed_43
Genes (9): ABCB9, BCKDK, CIC, CKMT1A, CPNE3, DRD3, DYRK1A, PHF11, RIPOR1

Column: Table_8.XLSX-ASD-related_risk-Unnamed_44
Genes (9): ADSL, BCL11A, CTNNB1, DRD4, GBP2, JADE1, PRCP, PRRT3, RTN4R

Column: Table_8.XLSX-ASD-related_risk-Unnamed_45
Genes (9): AHI1, BRAF, CPNE4, DST, EHMT1, FBLN2, INPP4A, SOX9, VAMP1

Column: Table_8.XLSX-ASD-related_risk-Unnamed_46
Genes (9): ARHGAP32, ARMCX5, BLTP2, BNIP2, BRCA2, DNAJB1, EIF4E, HSPA12A, MYO16

Column: Table_8.XLSX-ASD-related_risk-Unnamed_47
Genes (9): ASMT, CXCL16, EN2, FBXW7, KIF21A, LYN, PREX2, TESC, TSPOAP1

Column: Table_8.XLSX-ASD-related_risk-Unnamed_48
Genes (9): ARAP2, ASTN2, CDC42EP4, CEBPD, CHRM1, EMSY, FBXO33, KLHDC3, NF1

Column: Table_8.XLSX-ASD-related_risk-Unnamed_49
Genes (9): BCKDK, CACNA2D3, CDKN1A, FEZF1, GPR162, IFITM2, MAP4, SPAG9, TERB2

Column: Table_8.XLSX-ASD-related_risk-Unnamed_50
Genes (9): CACNA1H, DIPK2A, DNM1, FEZF2, GPRASP2, IFITM1, SPTBN1, TNPO1, VPS13D

Column: Table_8.XLSX-ASD-related_risk-Unnamed_51
Genes (9): ANGPTL4, APOC1, C4B, CADM1, CERS6, FAM120A, FGD1, TANC2, VGF

Column: Table_8.XLSX-ASD-related_risk-Unnamed_52
Genes (9): ABLIM2, ACOT7, ANXA2, CA6, CAMTA1, FHIT, HSPA1A, R3HDM1, ZC3H4

Column: Table_8.XLSX-ASD-related_risk-Unnamed_53
Genes (9): ADPRHL1, APBB1, ARID1B, CACNA1C, CD38, CFLAR, EXOG, FMR1, GLS

Column: Table_8.XLSX-ASD-related_risk-Unnamed_54
Genes (9): ARVCF, CACNA1D, CDKL5, FOXG1, IFITM3, KCNS1, RAB37, SERTAD1, SLC4A8

Column: Table_8.XLSX-ASD-related_risk-Unnamed_55
Genes (9): ATP1A1, CACNA1E, EMP1, EXT1, FGF9, FHIP1B, FOXP1, IL18BP, USP5

Column: Table_8.XLSX-ASD-related_risk-Unnamed_56
Genes (9): ADCY5, ADCYAP1, ALDH4A1, ATP1B1, CACNA1F, FOXP2, KIF1B, MCL1, STEAP2

Column: Table_8.XLSX-ASD-related_risk-Unnamed_57
Genes (9): ADGRB1, AFF2, ATP9A, CACNA1G, EMX2, FTSJ1, JUN, RCAN2, SVOP

Column: Table_8.XLSX-ASD-related_risk-Unnamed_58
Genes (9): ANTXR1, CACNA1H, CARHSP1, CDC42BPB, CREBBP, CYFIP2, GABRA4, LPCAT4, NAA80

Column: Table_8.XLSX-ASD-related_risk-Unnamed_59
Genes (9): CACNA1I, CTNNA3, DSCAML1, GABRA5, PAK1, PUM2, SAP30L, SEMA3A, SOX4

Column: Table_8.XLSX-ASD-related_risk-Unnamed_60
Genes (9): BAIAP2L2, CACNA2D3, DDX53, FAM91A1, GABRB1, NHERF1, PIN1, S100A10, ZFR

Column: Table_8.XLSX-ASD-related_risk-Unnamed_61
Genes (9): CACNB2, DEPDC5, GABRB3, GGA3, GNS, HIVEP3, IGFBP7, NAP1L5, RC3H2

Column: Table_8.XLSX-ASD-related_risk-Unnamed_62
Genes (9): CADM1, DYNC1H1, GABRG3, LMTK3, MYOZ3, RASGRF1, STAT4, TAGLN2, XAF1

Column: Table_8.XLSX-ASD-related_risk-Unnamed_63
Genes (9): CADPS2, CDK17, EBF3, GAD1, NBPF20, NRXN1, PNKD, RAB6B, TRIM47

Column: Table_8.XLSX-ASD-related_risk-Unnamed_64
Genes (9): ACOX1, CAMK4, EP300, GAMT, KYAT3, PINK1, PSD, SSX2IP, YBX1

Column: Table_8.XLSX-ASD-related_risk-Unnamed_65
Genes (9): CAPN12, FABP3, GABRD, GNG5, GRIA3, PTTG1IP, RELL2, SHANK2, WNK1

Column: Table_8.XLSX-ASD-related_risk-Unnamed_66
Genes (9): ARMC8, CAPRIN1, FABP5, GRIK2, HPS6, IGFBP5, RIMBP2, SNRPG, TNRC18

Column: Table_8.XLSX-ASD-related_risk-Unnamed_67
Genes (9): FABP7, GOLM2, GRIN3B, NBPF10, NCKAP1, NME5, SLC39A10, SLC44A2, TRPM3

Column: Table_8.XLSX-ASD-related_risk-Unnamed_68
Genes (9): AFF4, ARRDC4, CC2D1A, GRPR, RHBDF2, STAT4, TNK2, UBE2O, UBR3

Column: Table_8.XLSX-ASD-related_risk-Unnamed_69
Genes (9): AGBL4, ATRNL1, BICDL1, C1QTNF1, DNMT3A, GSTM1, KIF17, MON2, VAMP8

Column: Table_8.XLSX-ASD-related_risk-Unnamed_70
Genes (9): ANKRD11, CAMK2B, CCDC88C, ELMO2, GBP2, HLA-DRB1, RGS2, SLC25A12, SRCAP

Column: Table_8.XLSX-ASD-related_risk-Unnamed_71
Genes (9): BRCA2, CCDC91, EPN1, GPS2, HOXA1, KMT5B, NCALD, PSMB8, RPS15A

Column: Table_8.XLSX-ASD-related_risk-Unnamed_72
Genes (9): BRD4, CCDC50, CCT4, HIPK2, HRAS, NEURL4, PHF3, TAP1, TOX

Column: Table_8.XLSX-ASD-related_risk-Unnamed_73
Genes (9): AP3D1, BAG3, BST1, CAND2, CDC42BPB, EYA2, IGF2, SETD2, SHD

Column: Table_8.XLSX-ASD-related_risk-Unnamed_74
Genes (9): BRCA1, BTAF1, CDH10, IL1RAPL1, IPO5, ME3, MKNK2, NDFIP1, TGFBR3

Column: Table_8.XLSX-ASD-related_risk-Unnamed_75
Genes (9): ACAA2, ADGRG1, C12orf57, CBLN2, CDH22, CHD1, IMMP2L, IQSEC1, SPEN

Column: Table_8.XLSX-ASD-related_risk-Unnamed_76
Genes (9): CACNA1A, CDH8, DIP2B, EXTL2, HMG20B, IQSEC2, KAT6A, MRPS2, NDRG2

Column: Table_8.XLSX-ASD-related_risk-Unnamed_77
Genes (9): CACNA1C, CDH9, FBXL15, FTL, GABRG2, ITGB3, MSL2, NGEF, SLC16A3

Column: Table_8.XLSX-ASD-related_risk-Unnamed_78
Genes (9): ATG2B, BAZ2B, CC2D1A, CCNG1, CDKL5, KCND2, NUDCD3, SCN1B, VHL

Column: Table_8.XLSX-ASD-related_risk-Unnamed_79
Genes (9): ARFGEF1, BRWD1, CDH11, CEP41, CPLX1, DFFA, KCNMA1, NPTX1, SLC16A3

Column: Table_8.XLSX-ASD-related_risk-Unnamed_80
Genes (9): CACNB1, CBX4, CD14, CGNL1, CMIP, DIRAS1, EPHB6, KDM5C, NFE2L2

Column: Table_8.XLSX-ASD-related_risk-Unnamed_81
Genes (9): ANXA2, BLTP2, CHD2, CYFIP1, KAT2B, PTTG1IP, SLC39A3, TARBP1, TRO

Column: Table_8.XLSX-ASD-related_risk-Unnamed_82
Genes (9): BAIAP2, CHD7, DEAF1, DYNLT1, EHD4, KRAS, MPHOSPH8, SYT1, TUBGCP5

Column: Table_8.XLSX-ASD-related_risk-Unnamed_83
Genes (9): CHD8, CLCN6, DMD, DPYSL3, L1CAM, NAV3, NMNAT2, PARP4, PHF21A

Column: Table_8.XLSX-ASD-related_risk-Unnamed_84
Genes (9): CAMK1G, CHKB, COMMD2, DOCK10, GABRG2, HDAC4, LRFN5, PHF7, TEAD2

Column: Table_8.XLSX-ASD-related_risk-Unnamed_85
Genes (9): CHRNA7, DHRS3, DPP6, ITPR1, LRP1, PFKP, PPP2R5B, RAI1, SAR1B

Column: Table_8.XLSX-ASD-related_risk-Unnamed_86
Genes (9): BTG1, CIB2, CNN3, EHMT1, FGF9, MACROD2, MAST4, ZMYND11, ZNF25

Column: Table_8.XLSX-ASD-related_risk-Unnamed_87
Genes (9): APC, BTG3, CLN8, CPT2, CTCF, MAOA, NEDD4, PLCL2, STEAP2

Column: Table_8.XLSX-ASD-related_risk-Unnamed_88
Genes (9): ARHGAP24, CLTCL1, DDAH2, FBXO11, INA, MAP2K1, NGEF, RPS2, SPTB

Column: Table_8.XLSX-ASD-related_risk-Unnamed_89
Genes (8): ADARB1, ARX, CNR1, ICA1, MAPK1, NDST1, PAFAH1B2, S1PR1

Column: Table_8.XLSX-ASD-related_risk-Unnamed_90
Genes (8): ADD3, CNTN4, ELAVL4, ESR1, MAP4K4, MAPK3, OSBPL3, SETBP1

Column: Table_8.XLSX-ASD-related_risk-Unnamed_91
Genes (8): CLIC1, CNTN5, ESR2, MARK1, PVALB, SLC17A7, SPEG, ZFYVE26

Column: Table_8.XLSX-ASD-related_risk-Unnamed_92
Genes (8): AFF4, ANKRD29, ASH1L, BCL11A, CNTN6, MBD5, PRDM2, TMEM51

Column: Table_8.XLSX-ASD-related_risk-Unnamed_93
Genes (8): ASXL3, BTAF1, CNTNAP2, CRMP1, LRRC32, MECP2, PCSK1, SRGAP3

Column: Table_8.XLSX-ASD-related_risk-Unnamed_94
Genes (8): CACNB2, CASP8AP2, CNTNAP4, ENTPD3, FCGRT, FRY, MED12, ZNF385B

Column: Table_8.XLSX-ASD-related_risk-Unnamed_95
Genes (8): ATPAF1, CASK, CNOT3, CNTNAP5, HAPLN4, MEF2C, NSF, RRAS

Column: Table_8.XLSX-ASD-related_risk-Unnamed_96
Genes (8): AP2A1, CHD1, CLASP1, CSDE1, CTCF, HIBADH, MEGF11, PELI3

Column: Table_8.XLSX-ASD-related_risk-Unnamed_97
Genes (8): CHD2, CSTF2T, CTNNA3, CYP4X1, MET, MOB3C, NAPB, PPP2R2C

Column: Table_8.XLSX-ASD-related_risk-Unnamed_98
Genes (8): CHD7, CLSTN1, CTNNB1, CTTNBP2, DPP8, MID1, RAB37, SAR1B

Column: Table_8.XLSX-ASD-related_risk-Unnamed_99
Genes (8): CHD8, CTNND2, CUL3, GAD1, JAM2, KCNQ2, MKKS, MYOZ3

Column: Table_8.XLSX-ASD-related_risk-Unnamed_100
Genes (8): ABAT, APBA2, CTTNBP2, DHX29, EIF4G3, NDP, NSF, PTBP1

Column: Table_8.XLSX-ASD-related_risk-Unnamed_101
Genes (8): ABCA10, ADAMTS1, CUL3, DLL1, FSCN1, NF1, PTK2B, TAGLN3

Column: Table_8.XLSX-ASD-related_risk-Unnamed_102
Genes (8): ABCA13, ACTB, BBOX1, CUL7, DVL3, GALNT17, NFIX, PREPL

Column: Table_8.XLSX-ASD-related_risk-Unnamed_103
Genes (8): ABCA7, ACSL5, BAZ2A, CYLC2, EPHB2, IDH3B, NHS, SLC25A12

Column: Table_8.XLSX-ASD-related_risk-Unnamed_104
Genes (8): ACE, ATP2B2, CYBRD1, CYP11B1, FARP1, NIPA1, PEX14, PLXNA2

Column: Table_8.XLSX-ASD-related_risk-Unnamed_105
Genes (8): ACHE, DAPP1, EPM2AIP1, GIGYF2, NIPBL, PTPRT, RAP1GAP, TNFRSF1A

Column: Table_8.XLSX-ASD-related_risk-Unnamed_106
Genes (8): ADA, ANXA6, DDX3X, GTF3C1, H1-2, NLGN3, NOP53, TSPYL2

Column: Table_8.XLSX-ASD-related_risk-Unnamed_107
Genes (8): ADARB1, DDX53, FNDC4, GOPC, MAP2, NLGN4X, SPRYD3, ZC3HAV1

Column: Table_8.XLSX-ASD-related_risk-Unnamed_108
Genes (8): ADCY3, AMPH, CYP2E1, DEAF1, IGSF3, NRXN1, RAP1B, VAMP1

Column: Table_8.XLSX-ASD-related_risk-Unnamed_109
Genes (8): ADK, DENR, GNB1, IGFBP6, ILF2, NRXN2, UQCRC1, YES1

Column: Table_8.XLSX-ASD-related_risk-Unnamed_110
Genes (8): ACTR1B, BCL7B, CHRNA7, CIC, DHCR7, IQGAP2, ITGA6, NSD1

Column: Table_8.XLSX-ASD-related_risk-Unnamed_111
Genes (8): CNKSR2, DIP2A, ELAVL4, L1CAM, MYL12A, NTF3, OGDHL, SLC4A4

Column: Table_8.XLSX-ASD-related_risk-Unnamed_112
Genes (8): CNR1, DISC1, LIG3, LRFN2, MPP1, NTF4, SMARCA2, UBE2L6

Column: Table_8.XLSX-ASD-related_risk-Unnamed_113
Genes (8): DDX3X, DLGAP2, DLGAP4, GALNT9, LGI3, LRP6, OCRL, SERPING1

Column: Table_8.XLSX-ASD-related_risk-Unnamed_114
Genes (8): DHCR7, DLX2, ICE2, IGSF9B, OPHN1, OXR1, PODXL, SCG5

Column: Table_8.XLSX-ASD-related_risk-Unnamed_115
Genes (8): AHI1, DLX6, DRD3, GSK3B, HYLS1, NFIA, NFKBIZ, OTX1

Column: Table_8.XLSX-ASD-related_risk-Unnamed_116
Genes (8): DMD, ELP4, NFIB, OXTR, PLCD1, PPME1, SCAMP5, TRPM3

Column: Table_8.XLSX-ASD-related_risk-Unnamed_117
Genes (8): ADORA3, DMPK, DOP1A, GNAI3, OSBPL8, PAFAH1B1, PNMA6A, STX1A

Column: Table_8.XLSX-ASD-related_risk-Unnamed_118
Genes (8): ADRB2, C1orf162, DMXL2, ELAPOR1, HARS1, KAT6A, PAH, PPM1D

Column: Table_8.XLSX-ASD-related_risk-Unnamed_119
Genes (8): AGAP1, CELSR2, DNER, ENO2, PCDH19, RHOC, RNF38, ULK2

Column: Table_8.XLSX-ASD-related_risk-Unnamed_120
Genes (8): AGAP2, DIRAS1, DNMT3A, NRAS, PDS5B, PITX1, SKIDA1, SLC6A17

Column: Table_8.XLSX-ASD-related_risk-Unnamed_121
Genes (8): ABCG4, AGMO, ATP1A1, DOCK1, FAT1, HEBP2, POGZ, SPAST

Column: Table_8.XLSX-ASD-related_risk-Unnamed_122
Genes (8): AGO1, ANKRD34A, DPP10, NCOA1, PNMA3, POMGNT1, SUFU, TSPO

Column: Table_8.XLSX-ASD-related_risk-Unnamed_123
Genes (8): AGTR2, CCDC25, DPP4, EPHB6, KIF3C, PLTP, PQBP1, TMEM39B

Column: Table_8.XLSX-ASD-related_risk-Unnamed_124
Genes (8): AHDC1, AHI1, CD68, DPP6, MAST2, ME3, PRKX, RO60

Column: Table_8.XLSX-ASD-related_risk-Unnamed_125
Genes (8): ABCB9, AKAP9, DPYD, FAT2, H2AC20, PTEN, SULT4A1, UPF3B

Column: Table_8.XLSX-ASD-related_risk-Unnamed_126
Genes (7): ALOX5AP, ATP1B2, DRD3, HUWE1, PTPN11, SLC12A5, ZNF614

Column: Table_8.XLSX-ASD-related_risk-Unnamed_127
Genes (7): AMBRA1, CAT, CDH22, DSCAM, GNAO1, RAB39B, ZWILCH

Column: Table_8.XLSX-ASD-related_risk-Unnamed_128
Genes (7): ADD1, AUTS2, DST, MCL1, MUC5B, RAI1, SV2A

Column: Table_8.XLSX-ASD-related_risk-Unnamed_129
Genes (7): BBS4, DUSP15, ETNK2, GNAS, KMT2C, RAPGEF4, TTC38

Column: Table_8.XLSX-ASD-related_risk-Unnamed_130
Genes (7): BCL11A, DOCK9, DVL3, INTS11, MFRP, RAB29, RBFOX1

Column: Table_8.XLSX-ASD-related_risk-Unnamed_131
Genes (7): BRAF, CAMK1G, DOCK3, DYDC1, FSTL1, MYO1E, RELN

Column: Table_8.XLSX-ASD-related_risk-Unnamed_132
Genes (7): CIC, DYDC2, DZANK1, NR3C2, PRKCE, RIMS3, RNF114

Column: Table_8.XLSX-ASD-related_risk-Unnamed_133
Genes (7): CEBPB, CNTNAP2, DYRK1A, GCN1, PTK7, RNF135, SERTAD4

Column: Table_8.XLSX-ASD-related_risk-Unnamed_134
Genes (7): ACACB, CNTNAP2, CNTNAP4, EFR3A, RPE65, RPH3A, S100A10

Column: Table_8.XLSX-ASD-related_risk-Unnamed_135
Genes (7): AMPD1, DDX24, DHPS, EHMT1, EPAS1, NAXD, RPGRIP1L

Column: Table_8.XLSX-ASD-related_risk-Unnamed_136
Genes (7): AMT, ATP6V1E1, DNAH5, EIF3G, RPL10, STRN4, TYMP

Column: Table_8.XLSX-ASD-related_risk-Unnamed_137
Genes (7): ANK2, CDK2AP2, EIF4E, ESRRG, FBH1, PITPNM2, RPS6KA3

Column: Table_8.XLSX-ASD-related_risk-Unnamed_138
Genes (7): ANXA1, EDNRB, ELAVL2, GIMAP8, LMO7, RAPGEF4, SATB2

Column: Table_8.XLSX-ASD-related_risk-Unnamed_139
Genes (7): APBA2, ELAVL3, IL10RB, INTS6, JPH4, MAPK8IP2, SBF1

Column: Table_8.XLSX-ASD-related_risk-Unnamed_140
Genes (7): APBB1, CALR, ELP4, IRF2BPL, MYCBP2, SCN1A, SLC22A17

Column: Table_8.XLSX-ASD-related_risk-Unnamed_141
Genes (7): APH1A, DPYSL2, EN2, LRFN2, RNF41, SCN2A, TP53BP2

Column: Table_8.XLSX-ASD-related_risk-Unnamed_142
Genes (7): APP, EP300, HIVEP1, LRP2, MARK1, SEMA5A, STAT3

Column: Table_8.XLSX-ASD-related_risk-Unnamed_143
Genes (7): AR, EP400, GSTP1, HSP90AB1, MDN1, SEZ6L2, VAMP2

Column: Table_8.XLSX-ASD-related_risk-Unnamed_144
Genes (6): ARHGAP15, EPC2, FARSA, FBXL19, RAB3IL1, SGSH

Column: Table_8.XLSX-ASD-related_risk-Unnamed_145
Genes (7): ARHGAP33, CNIH4, ERBIN, HCN2, MTUS1, OBI1, SHANK2

Column: Table_8.XLSX-ASD-related_risk-Unnamed_146
Genes (7): ARHGAP5, ARVCF, ASAP3, ERG, NOTCH1, SHANK3, SLITRK5

Column: Table_8.XLSX-ASD-related_risk-Unnamed_147
Genes (7): ARHGEF10, CLDN5, ERMN, KLHL22, NDEL1, NUAK1, SLC22A9

Column: Table_8.XLSX-ASD-related_risk-Unnamed_148
Genes (7): ASPM, CABIN1, CABP1, ESR2, OR10Z1, PARP14, SLC25A12

Column: Table_8.XLSX-ASD-related_risk-Unnamed_149
Genes (7): ATP6V0A1, CNTNAP5, ESRRB, MAPK1, PDCD1, SLC6A4, TIPARP

Column: Table_8.XLSX-ASD-related_risk-Unnamed_150
Genes (6): CS, ETFB, EXOC6B, PNPLA7, RAB31, SLC6A8

Column: Table_8.XLSX-ASD-related_risk-Unnamed_151
Genes (7): ASS1, EPHX1, EXT1, PPP2R5D, PPP6R2, RTL10, SLC9A6

Column: Table_8.XLSX-ASD-related_risk-Unnamed_152
Genes (7): ATG7, CFLAR, FABP5, RANBP2, REEP1, SBF1, SLCO1C1

Column: Table_8.XLSX-ASD-related_risk-Unnamed_153
Genes (7): AP1B1, ATP10A, BTG1, CIBAR2, RP1L1, ST8SIA2, TUBG1

Column: Table_8.XLSX-ASD-related_risk-Unnamed_154
Genes (7): ATP2B2, CNTNAP1, FBN1, ITPKB, KMT5B, SCUBE2, SYNGR1

Column: Table_8.XLSX-ASD-related_risk-Unnamed_155
Genes (7): ATP6V0A2, C12orf43, CACNA1I, COMT, FBXO33, STARD9, TBR1

Column: Table_8.XLSX-ASD-related_risk-Unnamed_156
Genes (7): ATP8A1, FBXO40, SASH1, SNAP47, TBL1XR1, TBX1, TNRC6B

Column: Table_8.XLSX-ASD-related_risk-Unnamed_157
Genes (7): APOE, ATRNL1, EP300, FEZF2, TECTA, TMEM169, TRIO

Column: Table_8.XLSX-ASD-related_risk-Unnamed_158
Genes (7): AARSD1, AHNAK, ATXN7, FHIT, TERF2, TSC1, ZC3H7B

Column: Table_8.XLSX-ASD-related_risk-Unnamed_159
Genes (7): ACO2, ASCC2, AVP, FMR1, PGBD5, TLK2, TSC2

Column: Table_8.XLSX-ASD-related_risk-Unnamed_160
Genes (7): AVPR1B, FOXP1, PI4KA, RAB34, TRIM9, TSPAN4, TTN

Column: Table_8.XLSX-ASD-related_risk-Unnamed_161
Genes (7): AZGP1, DICER1, FOXP2, RUNDC1, SELENON, TUBA1A, UNC80

Column: Table_8.XLSX-ASD-related_risk-Unnamed_162
Genes (7): BAIAP2, BST2, FRK, PCNX1, RNMT, TUBGCP5, URB1

Column: Table_8.XLSX-ASD-related_risk-Unnamed_163
Genes (7): AGT, BAZ2B, CHD8, GABRA4, GABRD, UBE3A, USP45

Column: Table_8.XLSX-ASD-related_risk-Unnamed_164
Genes (7): BCL2, CDH18, GABRB3, SEC23A, UPF3B, ZFHX3, ZIC2

Column: Table_8.XLSX-ASD-related_risk-Unnamed_165
Genes (7): ACOX2, BDNF, FAM89A, GALNT13, RTN2, TRPC4AP, UPP2

Column: Table_8.XLSX-ASD-related_risk-Unnamed_166
Genes (7): ADAM33, ADNP, BIRC6, GALNT14, RPS19, UNC13A, VIP

Column: Table_8.XLSX-ASD-related_risk-Unnamed_167
Genes (7): ADAMTS9, BRINP1, DIDO1, GAS2, IFI35, MAP1S, VPS13B

Column: Table_8.XLSX-ASD-related_risk-Unnamed_168
Genes (7): ADCY9, C15orf62, CDH12, EEF1A2, GATM, VIM, YWHAE

Column: Table_8.XLSX-ASD-related_risk-Unnamed_169
Genes (6): AFM, DIPK2A, GIGYF1, PKNOX2, RIN2, SNPH

Column: Table_8.XLSX-ASD-related_risk-Unnamed_170
Genes (6): AMBP, BICDL1, FAM133A, GIGYF2, LPIN2, ROM1

Column: Table_8.XLSX-ASD-related_risk-Unnamed_171
Genes (6): AMOTL1, C4B, GLIS1, KLC1, MIB1, MVP

Column: Table_8.XLSX-ASD-related_risk-Unnamed_172
Genes (6): ANKFN1, CA6, GLO1, LNX1, TLN1, WDR13

Column: Table_8.XLSX-ASD-related_risk-Unnamed_173
Genes (6): ANO5, CACNA1D, CDK16, GNB1L, PIEZO1, RAI1

Column: Table_8.XLSX-ASD-related_risk-Unnamed_174
Genes (6): ANO9, ARHGEF7, CACNA1E, GPC6, GPR137B, LGALS8

Column: Table_8.XLSX-ASD-related_risk-Unnamed_175
Genes (6): ARHGAP30, CACNA1F, GPHN, INTS5, NDRG4, NXT1

Column: Table_8.XLSX-ASD-related_risk-Unnamed_176
Genes (6): ARHGAP5, CACNA1G, GPR37, NAPB, SDF2L1, SMPD3

Column: Table_8.XLSX-ASD-related_risk-Unnamed_177
Genes (6): ALS2, ASAH2, CACNA1I, CHST3, GPR85, TSC2

Column: Table_8.XLSX-ASD-related_risk-Unnamed_178
Genes (6): ATP10D, CACNA2D3, COL4A1, GPX1, HERC1, INPP5J

Column: Table_8.XLSX-ASD-related_risk-Unnamed_179
Genes (6): B4GALNT1, CADM2, GRID2, SYNDIG1, TMBIM1, ZNF106

Column: Table_8.XLSX-ASD-related_risk-Unnamed_180
Genes (6): ANKRD29, BNIP1, CAMK4, DMXL2, GRIK2, S100A8

Column: Table_8.XLSX-ASD-related_risk-Unnamed_181
Genes (6): BRF2, CAPN12, GRIK5, RGS7, S100A16, UBR5

Column: Table_8.XLSX-ASD-related_risk-Unnamed_182
Genes (6): BST2, CAPRIN1, ENTPD6, GRIN1, RPS2, TUBB4A

Column: Table_8.XLSX-ASD-related_risk-Unnamed_183
Genes (6): BTBD9, CARD11, CARHSP1, CLIP3, DOT1L, GRIN2A

Column: Table_8.XLSX-ASD-related_risk-Unnamed_184
Genes (6): BTN1A1, CD81, GOLM2, GRIN2B, PNKD, SLC17A7

Column: Table_8.XLSX-ASD-related_risk-Unnamed_185
Genes (6): C10orf90, CBLN1, DDIT4, GRIP1, MYPOP, PPP6R1

Column: Table_8.XLSX-ASD-related_risk-Unnamed_186
Genes (6): C11orf24, CCDC88C, CYP4F11, GRM7, LRRN4CL, PLD3

Column: Table_8.XLSX-ASD-related_risk-Unnamed_187
Genes (6): BSCL2, CCDC91, CLIP3, GSTM1, METTL26, SLC39A1

Column: Table_8.XLSX-ASD-related_risk-Unnamed_188
Genes (6): APLP1, CCT4, CFAP410, GTF2I, MAPK1, RPLP1

Column: Table_8.XLSX-ASD-related_risk-Unnamed_189
Genes (6): CACNA2D3, CD276, GUCY1A2, HNRNPUL1, PANK4, TMEM179B

Column: Table_8.XLSX-ASD-related_risk-Unnamed_190
Genes (6): AQP4, ATP1A3, CAPN8, CD44, CUL3, HCN1

Column: Table_8.XLSX-ASD-related_risk-Unnamed_191
Genes (6): CC2D1A, CD99L2, HDAC4, PISD, PTPRS, RPS27

Column: Table_8.XLSX-ASD-related_risk-Unnamed_192
Genes (6): CCDC171, CDC42BPB, DHDDS, HECW2, PPP2R1A, SLC39A12

Column: Table_8.XLSX-ASD-related_risk-Unnamed_193
Genes (6): CCDC66, CDH10, DEPDC5, HEPACAM, RDH10, TNPO2

Column: Table_8.XLSX-ASD-related_risk-Unnamed_194
Genes (6): ACOX2, CCDC87, CDH22, DOC2A, HERC2, MAST1

Column: Table_8.XLSX-ASD-related_risk-Unnamed_195
Genes (6): CCPG1, CDH8, CRTC1, HLA-A, IDH1, TMEM59L

Column: Table_8.XLSX-ASD-related_risk-Unnamed_196
Genes (6): ACRV1, CDAN1, CDH9, FKBP8, HLA-B, YAP1

Column: Table_8.XLSX-ASD-related_risk-Unnamed_197
Genes (6): ADORA2B, CDC23, CECR2, GRIK5, HMGN1, SLITRK3

Column: Table_8.XLSX-ASD-related_risk-Unnamed_198
Genes (6): CELF6, CMPK2, FAM107A, HOMER1, NKRF, SIPA1L3

Column: Table_8.XLSX-ASD-related_risk-Unnamed_199
Genes (6): AP2S1, CEP135, COL25A1, HOXA1, OGDH, SHC1

Column: Table_8.XLSX-ASD-related_risk-Unnamed_200
Genes (6): ADAP1, CEP41, COL5A3, HRAS, PSAT1, SAE1

Column: Table_8.XLSX-ASD-related_risk-Unnamed_201
Genes (6): CAV1, CGNL1, CHN2, COL6A6, HS3ST5, RAB9B

Column: Table_8.XLSX-ASD-related_risk-Unnamed_202
Genes (6): CACNB1, CHD5, COBL, CPD, HSD11B1, MAPRE1

Column: Table_8.XLSX-ASD-related_risk-Unnamed_203
Genes (6): ATP6V0E1, B4GALT6, CHMP1A, CSMD2, DNM1, HTR1B

Column: Table_8.XLSX-ASD-related_risk-Unnamed_204
Genes (6): CHRM3, CTNNA3, HTR3A, NCS1, SLC3A2, STAU2

Column: Table_8.XLSX-ASD-related_risk-Unnamed_205
Genes (6): CHRNB3, CUBN, HTR3C, KCNT1, SCARA3, STAC2

Column: Table_8.XLSX-ASD-related_risk-Unnamed_206
Genes (6): CHST5, CYP27C1, DTNA, HYDIN, RAPGEF1, USP11

Column: Table_8.XLSX-ASD-related_risk-Unnamed_207
Genes (6): ANO6, APBA1, CIB2, DDX3X, FRMPD4, ICA1

Column: Table_8.XLSX-ASD-related_risk-Unnamed_208
Genes (6): CLASP1, DDX60, GLS2, HDAC1, IL1R2, SETX

Column: Table_8.XLSX-ASD-related_risk-Unnamed_209
Genes (6): ABCA2, CLN8, DOCK5, IL1RAPL1, LRRC49, ZFHX3

Column: Table_8.XLSX-ASD-related_risk-Unnamed_210
Genes (6): CLSTN2, DSG3, EFNA1, GBF1, IL1RAPL2, RRP12

Column: Table_8.XLSX-ASD-related_risk-Unnamed_211
Genes (6): ARHGAP21, CLSTN3, ECE1, ILF2, PTH2R, TAF10

Column: Table_8.XLSX-ASD-related_risk-Unnamed_212
Genes (6): CLTCL1, ECM2, INPP1, TPP1, TSPYL2, ZMIZ1

Column: Table_8.XLSX-ASD-related_risk-Unnamed_213
Genes (6): CNGB3, EFCAB5, GIT1, GNA12, INTS6, MICAL2

Column: Table_8.XLSX-ASD-related_risk-Unnamed_214
Genes (6): APOL3, CHRM1, CNR2, EIF2AK2, IRF2BPL, RAPGEFL1

Column: Table_8.XLSX-ASD-related_risk-Unnamed_215
Genes (6): COL28A1, ELAVL2, ITGB3, MTMR4, PNMA6A, TIMP1

Column: Table_8.XLSX-ASD-related_risk-Unnamed_216
Genes (6): CPT2, ETFB, JMJD1C, KALRN, RFXANK, TRIM37
